Paper: PMC11790761
Gene lists read by software from the paper's tables and supplementary files (Rummagene). Names were converted to human gene symbols, whatever the organism studied; row order is not kept.

Column: 12035_2024_Article_4422.nxml-Table_1-Gene_symbol
Genes (57): DDT, MAP4, CDC42EP4, NECAP2, SLC6A11, PCNP, ZFR, JPT1, FTL, CP, KRT5, TF, ATOX1, ENTPD2, GM2A, SLC17A6, CD9, KCTD8, GPR37L1, CLDN10, ATP2B4, CDC5L, KRT2, NPTX2, SYT2, LZIC, CHRM3, GPT, VWF, ARF3, VGF, SCN4B, CHGA, ADCK1, A1BG, KRT1, RLBP1, SYNPO, ARG2, CDIP1, S100A12, CLDN11, HEPACAM, GNG5, TCEAL5, TOM1, DTNA, KRT10, CD200, PSAP, RTN1, CNN3, SARNP, SERBP1, KRT9, DR1, AQP4

Column: 12035_2024_4422_MOESM3_ESM.xlsx-Common_de_proteins_PD_PSP_MSA-gene_name
Genes (124): LYNX1, NSFL1C, ZNF638, CHGA, UBE2I, SAR1B, POLR2H, COTL1, NEBL, TMEM33, LUZP1, RGS14, PHYHD1, CNOT12, SHMT2, ISOC1, GRIN1, SARNP, PAK4, SH3GL1, MICOS10, HECW2, SYP, VAPB, ACY1, MARK1, FTH1, ADCK1, PSME2, CORO1C, SNTA1, PHYKPL, SLC35A4, RAB35, SCAMP5, DNPH1, RANBP3, SORBS3, SLC17A6, CAP2, MTAP, DDX17, PSMB6, HERC4, AMPD2, RASA2, CARMIL1, PCNP, CLDN10, PAFAH1B3, CALCOCO1, RBKS, CPNE4, ACSL3, SEMA7A, RHOA, HSPB1, RPS6KA2, SHANK3, DTYMK, LIMA1, EIF4B, NUBP2, LYSMD2, RANGAP1, CHML, NUBP1, TOMM34, SLC6A11, ACIN1, AKAP12, PTMA, RGS7, SMARCA2, UBA1, AQP4, GNA13, RANBP2, USP9X, PHYHIPL, TOLLIP, SAFB2, PLCD1, CP, EIF4G2, FAM171A2, PHF24, GLUL, RTN1, LMO7, CTTN, GSTM2, ISYNA1, SUCLG1, ARHGDIA, SRI, PLXNA1, DPYSL5, ARVCF, ZNF521, NHERF1, STIP1, CNN3, CDIP1, GUK1, PCYOX1L, SERPINA1, FAM114A2, GRM5, CDC42, VPS13C, CNTFR, FXYD7, PTAR1, LZIC, RBM26, RAB2A, PRKCE, DCLK2, DNAJA2, RBM4B, GPT, YKT6, RLBP1

Column: 12035_2024_4422_MOESM4_ESM.xlsx-Ark2-gene_name
Genes (156): RPL7A, COTL1, LUZP1, AKR1C3, CP, EXOC4, RANGAP1, YARS1, GGPS1, STIP1, HSD17B11, SLC17A6, SAFB, SH3GL1, TMED4, GRM2, CAMK1G, CYP4X1, ERI3, CTSA, ARRB1, SLC6A11, JAKMIP2, ASNS, TIMM50, NDRG2, SLC35A4, ABHD16A, USP11, AKAP8, DBI, AIFM3, RAB3B, CACNG3, MAP4K3, BCAP31, TMED7, SYNPR, SYT12, GLO1, RAC1, CBR3, MDH1, PPCS, CAP2, GPT2, AMPH, FASN, HAPLN1, GDAP1, RPS6KA5, ACADSB, OGA, ASPH, AKR7A3, YME1L1, S100A12, NEK9, GNL1, MAP2K6, CIT, MAPK3, MRPS31, PGM2, PPP2CB, GPM6A, AMPD2, PTRHD1, CRELD1, OSTC, LYPLA2, PAFAH1B3, ULK3, CDH10, EIF4G2, RIDA, DOCK3, DCLK2, GRM5, HNRNPH2, CHRM3, KRT2, SAFB2, MPP1, SAE1, RABGAP1L, KCTD8, VGF, DCAKD, LYNX1, ANXA4, ATL3, TFG, NF1, PSMA3, PEX14, RHOT2, RTL8C, ADCY2, KRT5, WDFY1, RYR2, CYP46A1, CDH13, GFUS, LCLAT1, WBP2, MAT2A, HID1, VWF, SCN4B, ATG101, TOMM34, ANKRD29, RASGRP2, A1BG, GNAI1, NCALD, TARS1, PLAA, GDAP2, SEMA7A, RPS4X, CACNB1, LRSAM1, ASRGL1, PREPL, TTYH1, ARVCF, TBC1D4, CAMK2B, RAB12, CCT2, PSMC6, HIF1AN, PSMA6, FBXL16, CAB39, COG7, CKAP4, LGI4, MCTS1, TCP11L1, NT5C1A, CAMKK1, DNAJA1, PSMB7, PCSK2, GRIP1, FKBP2, GPR37L1, CEP170, PTPA, RTN1, SLC25A20, CRMP1
